Gene lists read by software from the paper's tables and supplementary files (Rummagene). Names were converted to human gene symbols, whatever the organism studied; row order is not kept.

Genes (206): ACACA, ACHE, ACP3, ADCY2, ADH1C, ADRA1A, ADRA1B, ADRA2A, ADRB1, ADRB2, AHR, AHSA1, AKR1B1, AKR1C3, AKT1, ALB, ALOX5, AR, BACE1, BAX, BCL2, BCL2L1, BIRC5, CA2, CACNA2D1, CALM1, CASP3, CASP7, CASP8, CASP9, CAV1, CCL2, CCNB1, CCND1, CD40LG, CDK2, CDK4, CDKN1A, CDKN2A, CHEK1, CHEK2, CHRM1, CHRM2, CHRM3, CHRM4, CHRNA2, CHRNA7, CHUK, CLDN4, COL1A1, COL3A1, CRP, CTNNB1, CTRB1, CTSD, CXCL10, CXCL11, CXCL2, CXCL8, CYP1A1, CYP1A2, CYP1B1, CYP3A4, DCAF5, DIO1, DPEP1, DPP4, DRD1, DUOX2, E2F1, E2F2, EGF, EGFR, EIF6, ELK1, ERBB2, ERBB3, ESR1, ESR2, F10, F3, F7, FOS, GABRA1, GABRA2, GABRA3, GABRA5, GJA1, GSK3B, GSTM1, GSTM2, GSTP1, HAS2, HIF1A, HK2, HMOX1, HSF1, HSP90AB1, HSPA5, HSPB1, HTR2A, ICAM1, IFNG, IGF2, IGFBP3, IKBKB, IL10, IL1A, IL1B, IL2, IL4, IL6, INSR, IRF1, JUN, KCNH2, KCNMA1, LTA4H, MAOA, MAOB, MAP2, MAPK1, MAPK14, MAPK8, MCL1, MDM2, MET, MGAM, MMP1, MMP10, MMP2, MMP3, MMP9, MPO, MYC, NCF1, NCOA1, NCOA2, NFE2L2, NFKBIA, NKX3-1, NOS2, NOS3, NPEPPS, NQO1, NR1I2, NR1I3, NR3C2, NUF2, ODC1, OPRM1, PARP1, PCNA, PCOLCE, PDE3A, PGR, PIK3CG, PLAT, PLAU, PON1, POR, PPARA, PPARD, PPARG, PPP3CA, PRKACA, PRKCA, PRKCB, PRSS1, PSMD3, PTEN, PTGER3, PTGES, PTGS1, PTGS2, PYGM, RAF1, RASA1, RASSF1, RB1, RELA, RUNX1T1, RUNX2, RXRA, SCN5A, SELE, SERPINE1, SLC2A4, SLC6A2, SLC6A3, SLC6A4, SLPI, SOD1, SPP1, STAT1, SULT1E1, TGFB1, THBD, TNF, TOP1, TOP2A, TP53, TYR, VCAM1, VEGFA, XDH
Column: IANN_A_2218105_SM4054.xlsx-S3-Unnamed_1
Caption: Supplemental Material  Click here for additional data file

Genes (183): ACACA, ACHE, ACP3, ADRA1A, ADRA1B, ADRA1D, ADRB2, AHR, AHSA1, AKR1B1, AKR1C3, AKT1, ALOX5, AR, BAX, BCL2, BCL2L1, BIRC5, CA2, CALM1, CASP3, CASP8, CASP9, CAV1, CCL2, CCNA2, CCNB1, CCND1, CD40LG, CDK2, CDKN1A, CDKN2A, CHEK2, CHRM1, CHRM2, CHRM3, CHRM4, CHRM5, CHRNA2, CHRNA7, CHUK, CLDN4, COL1A1, COL3A1, CRP, CTSD, CXCL10, CXCL11, CXCL2, CXCL8, CYP1A1, CYP1A2, CYP1B1, CYP3A4, DCAF5, DIO1, DPEP1, DPP4, DRD1, DRD2, DUOX2, E2F1, E2F2, EGF, EGFR, EIF6, ELK1, ERBB2, ERBB3, ESR1, F10, F2R, F3, F7, FOS, GABRA1, GABRA2, GABRA3, GABRA5, GJA1, GSK3B, GSTM1, GSTM2, GSTP1, HAS2, HIF1A, HK2, HMOX1, HSF1, HSP90AB1, HSPA5, HSPB1, HTR2A, ICAM1, IFNG, IGF2, IGFBP3, IKBKB, IL10, IL1A, IL1B, IL2, IL6, INSR, IRF1, JUN, KCNH2, MAOB, MAP2, MAPK1, MAPK8, MGAM, MMP1, MMP2, MMP3, MMP9, MPO, MYC, NCF1, NCOA2, NFE2L2, NFKBIA, NKX3-1, NOS2, NOS3, NPEPPS, NQO1, NR1I2, NR1I3, NR3C2, ODC1, OPRD1, OPRM1, PARP1, PCOLCE, PDE3A, PGR, PIK3CG, PLAT, PLAU, PON1, POR, PPARA, PPARD, PPARG, PPP3CA, PRKACA, PRKCA, PRKCB, PRSS1, PSMD3, PTEN, PTGER3, PTGS1, PTGS2, RAF1, RASA1, RASSF1, RB1, RELA, RUNX1T1, RUNX2, RXRA, SCN5A, SELE, SERPINE1, SLC2A4, SLC6A2, SLC6A4, SLPI, SOD1, SPP1, STAT1, SULT1E1, TGFB1, THBD, TNF, TOP1, TOP2A, TP53, VCAM1, VEGFA, XDH
Column: IANN_A_2218105_SM4054.xlsx-S3-Unnamed_4
Caption: Supplemental Material  Click here for additional data file

Genes (47): ADH1C, ADRA1A, ADRA1B, ADRA2A, ADRB1, ADRB2, BAX, BCL2, CASP3, CASP8, CASP9, CHRM1, CHRM2, CHRM3, CHRM4, CHRNA2, CHRNA7, CTRB1, DRD1, GABRA1, GABRA2, GABRA5, HTR2A, JUN, KCNH2, LTA4H, MAOA, MAOB, MAP2, NCOA1, NCOA2, NR3C2, OPRM1, PDE3A, PGR, PIK3CG, PLAU, PON1, PRKCA, PTGS1, PTGS2, RXRA, SCN5A, SLC6A2, SLC6A3, SLC6A4, TGFB1
Column: IANN_A_2218105_SM4054.xlsx-S3-Unnamed_7
Caption: Supplemental Material  Click here for additional data file

Genes (226): ABAT, ABCC1, ACACA, ACHE, ACP3, ADIPOQ, ADRA1A, ADRA1B, ADRA1D, ADRB1, ADRB2, AHR, AHSA1, AKR1B1, AKR1C1, AKR1C3, AKT1, ALOX5, APOB, AR, ATP5F1B, BACE1, BAD, BAX, BCL2, BCL2L1, BIRC5, CA2, CALM1, CASP3, CASP8, CASP9, CAT, CAV1, CCL2, CCNA2, CCNB1, CCND1, CD40LG, CDK2, CDK4, CDKN1A, CDKN2A, CES1, CHEK1, CHEK2, CHRM1, CHRM2, CHRM3, CHRM4, CHRM5, CHRNA7, CHUK, CLDN4, COL1A1, COL3A1, CRP, CTSD, CXCL10, CXCL11, CXCL2, CXCL8, CYP19A1, CYP1A1, CYP1A2, CYP1B1, CYP3A4, DCAF5, DIO1, DPEP1, DPP4, DRD1, DUOX2, E2F1, E2F2, EGF, EGFR, EIF6, ELK1, ERBB2, ERBB3, ESR1, ESR2, F10, F2R, F3, F7, FASN, FOS, FOSL2, GABRA1, GABRA2, GJA1, GOT1, GRIA2, GSK3B, GSR, GSTM1, GSTM2, GSTP1, HAS2, HIF1A, HK2, HMGCR, HMOX1, HSD3B1, HSD3B2, HSF1, HSP90AB1, HSPA5, HSPB1, HTR2A, HTR3A, ICAM1, IFNG, IGF2, IGFBP3, IKBKB, IL10, IL1A, IL1B, IL2, IL4, IL6, INSR, IRF1, JUN, KCNH2, KCNMA1, KDR, LDLR, LTA4H, MAOB, MAPK1, MAPK10, MAPK14, MAPK3, MAPK8, MGAM, MMP1, MMP2, MMP3, MMP9, MPO, MT-ND6, MTTP, MYC, NCF1, NCOA1, NCOA2, NFE2L2, NFKBIA, NKX3-1, NOS2, NOS3, NPEPPS, NQO1, NR1I2, NR1I3, NR3C2, ODC1, OLR1, OPRD1, OPRM1, PARP1, PCOLCE, PDE3A, PGR, PIK3CG, PKIA, PLAT, PLAU, PLB1, PON1, POR, PPARA, PPARD, PPARG, PPP3CA, PRKACA, PRKCA, PRKCB, PRSS1, PSMD3, PTEN, PTGER3, PTGS1, PTGS2, PTPN1, PYGM, RAF1, RASA1, RASSF1, RB1, RELA, RUNX1T1, RUNX2, RXRA, RXRB, SCN5A, SELE, SERPINE1, SIRT1, SLC2A4, SLC6A2, SLC6A3, SLC6A4, SLPI, SOAT1, SOAT2, SOD1, SPP1, SREBF1, STAT1, STAT3, SULT1E1, TGFB1, THBD, TNF, TOP1, TOP2A, TP53, UGT1A1, VCAM1, VEGFA, XDH
Column: IANN_A_2218105_SM4054.xlsx-S3-Unnamed_10
Caption: Supplemental Material  Click here for additional data file

Genes (59): ADAM10, AHSP, APOC1, APOE, APOH, CD14, CD34, CD68, CNR1, CNR2, CRP, CSF1, CXCL1, CXCL8, EDN1, ELANE, ENO3, F2, F5, FGF2, FLT1, GSR, HGF, HLA-B, HLA-DPB1, HLA-DRB1, HMGB1, HTR2A, ICAM1, IL17A, IL6, ITGA2, ITGA2B, KLK15, KNG1, LTF, MMP3, MMP9, MPO, MTHFR, MYD88, NOS3, NOTCH1, NPPA, NUDT6, OMP, PLAU, PLCG1, PON1, SELE, SELL, SELP, SERPINB1, SERPINE1, STAT3, TIMP1, TNFRSF1B, VCAM1, VEGFA
Column: IANN_A_2218105_SM4054.xlsx-S4-Unnamed_1
Caption: Supplemental Material  Click here for additional data file

Genes (152): ABCA1, ABCA4, ABCB1, ABCB4, ABCG8, ACTA2, ADAM10, ADAM17, ADH1C, AGL, APC, ARCN1, ARPC1B, ATG16L1, ATP1A1, ATP2C1, BCKDHB, BMPR2, CADM3, CAV3, CD36, CHCHD2, CHN1, CHN2, COPA, CRB2, CTLA4, CX3CR1, DBT, DHTKD1, DHX16, DNAJB11, DNAJC13, DNAJC6, DZIP1L, ECE1, ECM1, EGFR, EGR2, EIF4G1, ELOVL4, ENPP1, FARSB, FIG4, FOXD3, GARS1, GATA4, GBA1, GBE1, GDA, GDAP1, GDNF, GIGYF2, GLE1, GNB4, GYG1, HARS1, HEXB, HFE, HGF, HLA-DPB1, HLA-DQA1, HLA-DQB1, HNRNPA2B1, HOXD10, HSPB1, HTRA2, HTT, IL10, IL23R, IL37, IL6, INAVA, IRF5, IRGM, IRS1, JPH1, KALRN, KIF1B, LIPA, LMNA, LPA, LRSAM1, MFN2, MME, MPV17, MPZ, MTHFR, MUC1, NCF1, NCF2, NDRG1, NEFL, NOS3, NOTCH1, NOTCH2NLC, PARK7, PDCD1, PDE11A, PDE8B, PGAM2, PHOX2B, PHYH, PINK1, PKD2, PKHD1, PLAU, PLEKHG5, PMP2, POGLUT1, PON1, PON2, PPM1K, PRKAG2, PRKN, PROM1, PSAP, PSEN2, PTEN, RAB7A, REN, RET, RHCE, RHD, SAG, SAR1B, SEC61A1, SEC63, SFRP4, SFTPA1, SFTPA2, SH3TC2, SLC17A5, SLC25A16, SLURP1, SMAD1, SNCA, SP110, SQSTM1, SURF1, TBP, TG, TLR5, TNFRSF11B, TNNI3K, TRIM2, UCHL1, VCP, YARS1, ZAP70, ZFAT, ZNF687
Column: IANN_A_2218105_SM4054.xlsx-S4-Unnamed_4
Caption: Supplemental Material  Click here for additional data file

Genes (24): ADH1C, CRP, CXCL8, EGFR, GSR, HSPB1, HTR2A, ICAM1, IL10, IL6, MMP3, MMP9, MPO, NCF1, NOS3, PLAU, PON1, PTEN, PTGER3, SELE, SERPINE1, STAT3, VCAM1, VEGFA
Column: IANN_A_2218105_SM4054.xlsx-S5-Unnamed_1
Caption: Supplemental Material  Click here for additional data file

Genes (5): CXCL8, ICAM1, IL6, MMP9, VEGFA
Column: IANN_A_2218105_SM4054.xlsx-S6-Table_S4-A_The_topological_analysis_of_the_PPI_network; IANN_A_2218105_SM4054.xlsx-S6-Unnamed_4
Caption: Supplemental Material  Click here for additional data file

Genes (5): IL6, MMP9, MPO, VCAM1, VEGFA
Column: IANN_A_2218105_SM4054.xlsx-S6-Unnamed_2
Caption: Supplemental Material  Click here for additional data file

Paper: PMC10274521
